Paper: PMC9473874
Gene lists read by software from the paper's tables and supplementary files (Rummagene). Names were converted to human gene symbols, whatever the organism studied; row order is not kept.

Column: ECAM2022-7000531.nxml--Nodes
Caption: the total gene PPI (TSV format) was calculated. The degree values are shown in **Table 2**  Degree values of genes shared between the MA vs T and T vs N groupsIL1AMX2EDN1CD24CD55IL7RSERPINF2GSTA1CD74
Genes (9): KRT5, HMOX1, SERPINE1, CCL5, THBD, CXCL1, BMP2, NLRP3, MMP9

Column: ECAM2022-7000531.nxml--Nodes_1
Caption: the total gene PPI (TSV format) was calculated. The degree values are shown in **Table 2**  Degree values of genes shared between the MA vs T and T vs N groupsIL1AMX2EDN1CD24CD55IL7RSERPINF2GSTA1CD74
Genes (9): CD55, IL7R, SERPINF2, CD74, EDN1, IL1A, CD24, GSTA1, MX2
